Paper: PMC6817833
Gene lists read by software from the paper's tables and supplementary files (Rummagene). Names were converted to human gene symbols, whatever the organism studied; row order is not kept.

Column: CJP2-5-256-s008.xlsx-01_-_Healthy_-_gene_sets-Var_1
Caption: against a randomly chosen, common test set of 55 samples (see supplementary material, Table **S3**)  Table S3. Classification results  Click here for additional data file
Genes (5): PLAUR, CXCR4, MMP2, LOX, COL3A1

Column: CJP2-5-256-s008.xlsx-01_-_Healthy_-_gene_sets-Var_2
Caption: against a randomly chosen, common test set of 55 samples (see supplementary material, Table **S3**)  Table S3. Classification results  Click here for additional data file
Genes (8): LOX, MMP11, CXCL8, IL6, CXCL12, MMP2, COL3A1, BMP7

Column: CJP2-5-256-s008.xlsx-01_-_Healthy_-_gene_sets-Var_3
Caption: against a randomly chosen, common test set of 55 samples (see supplementary material, Table **S3**)  Table S3. Classification results  Click here for additional data file
Genes (7): COL3A1, CXCL12, MMP11, MMP2, LOX, IL6, BMPR1B

Column: CJP2-5-256-s008.xlsx-01_-_Healthy_-_gene_sets-Var_4
Caption: against a randomly chosen, common test set of 55 samples (see supplementary material, Table **S3**)  Table S3. Classification results  Click here for additional data file
Genes (8): PLOD2, TIMP1, CXCL12, TIMP2, IL6, MMP11, BMP7, BMPR1B

Column: CJP2-5-256-s008.xlsx-01_-_Healthy_-_gene_sets-Var_5
Caption: against a randomly chosen, common test set of 55 samples (see supplementary material, Table **S3**)  Table S3. Classification results  Click here for additional data file
Genes (9): CCL5, THBS1, TIMP2, PLAUR, CXCL12, BMP7, BMPR1B, IL4, PLOD2

Column: CJP2-5-256-s008.xlsx-01_-_Healthy_-_gene_sets-Var_6
Caption: against a randomly chosen, common test set of 55 samples (see supplementary material, Table **S3**)  Table S3. Classification results  Click here for additional data file
Genes (9): PLOD2, CCL5, TGFB1, TIMP2, MMP13, IL4, MMP2, BMP7, BMPR1B

Column: CJP2-5-256-s008.xlsx-01_-_Healthy_-_gene_sets-Var_7
Caption: against a randomly chosen, common test set of 55 samples (see supplementary material, Table **S3**)  Table S3. Classification results  Click here for additional data file
Genes (10): IL4, IL6, PLOD2, COL4A1, TGFB1, BMP7, CCL5, BMPR1B, MMP2, COL1A2

Column: CJP2-5-256-s008.xlsx-01_-_Healthy_-_gene_sets-Var_8
Caption: against a randomly chosen, common test set of 55 samples (see supplementary material, Table **S3**)  Table S3. Classification results  Click here for additional data file
Genes (10): MMP14, MMP2, IL4, IL6, TGFB3, TGFB1, BMPR1B, CXCL8, PLOD2, BMP7

Column: CJP2-5-256-s008.xlsx-01_-_Healthy_-_gene_sets-Var_9
Caption: against a randomly chosen, common test set of 55 samples (see supplementary material, Table **S3**)  Table S3. Classification results  Click here for additional data file
Genes (8): BMPR1B, IL6, BMP7, TGFB1, TGFB3, PLOD2, IL4, MMP11

Column: CJP2-5-256-s008.xlsx-01_-_Healthy_-_gene_sets-Var_10
Caption: against a randomly chosen, common test set of 55 samples (see supplementary material, Table **S3**)  Table S3. Classification results  Click here for additional data file
Genes (7): IL4, BMPR1B, TGFB3, PLOD2, TIMP1, BMP7, TGFB1

Column: CJP2-5-256-s008.xlsx-01_-_Healthy_-_gene_sets-Var_11
Caption: against a randomly chosen, common test set of 55 samples (see supplementary material, Table **S3**)  Table S3. Classification results  Click here for additional data file
Genes (7): BMP7, BMPR1B, TGFB1, IL6, TGFB3, PLOD2, IL4

Column: CJP2-5-256-s008.xlsx-01_-_Healthy_-_gene_sets-Var_12
Caption: against a randomly chosen, common test set of 55 samples (see supplementary material, Table **S3**)  Table S3. Classification results  Click here for additional data file
Genes (6): TGFB3, MMP13, BMP7, TGFB1, PLOD2, IL4

Column: CJP2-5-256-s008.xlsx-01_-_Healthy_-_gene_sets-Var_13
Caption: against a randomly chosen, common test set of 55 samples (see supplementary material, Table **S3**)  Table S3. Classification results  Click here for additional data file
Genes (5): MMP14, TGFB1, IL4, TGFB3, PLOD2

Column: CJP2-5-256-s008.xlsx-01_-_AFE_-_gene_sets-Var_2
Caption: against a randomly chosen, common test set of 55 samples (see supplementary material, Table **S3**)  Table S3. Classification results  Click here for additional data file
Genes (7): MMP11, SERPINE1, COL3A1, COL4A1, LOX, CXCL8, IL6

Column: CJP2-5-256-s008.xlsx-01_-_AFE_-_gene_sets-Var_3
Caption: against a randomly chosen, common test set of 55 samples (see supplementary material, Table **S3**)  Table S3. Classification results  Click here for additional data file
Genes (6): CXCL8, THBS1, MMP11, LOX, CXCL12, COL1A2

Column: CJP2-5-256-s008.xlsx-01_-_AFE_-_gene_sets-Var_4
Caption: against a randomly chosen, common test set of 55 samples (see supplementary material, Table **S3**)  Table S3. Classification results  Click here for additional data file
Genes (8): THBS1, TGFB3, CCL5, COL1A2, CXCL12, MMP11, CXCL8, PLAUR

Column: CJP2-5-256-s008.xlsx-01_-_AFE_-_gene_sets-Var_5
Caption: against a randomly chosen, common test set of 55 samples (see supplementary material, Table **S3**)  Table S3. Classification results  Click here for additional data file
Genes (7): TIMP2, COL1A2, PLAUR, TGFB3, THBS1, MMP11, CXCL12

Column: CJP2-5-256-s008.xlsx-01_-_AFE_-_gene_sets-Var_6
Caption: against a randomly chosen, common test set of 55 samples (see supplementary material, Table **S3**)  Table S3. Classification results  Click here for additional data file
Genes (6): TIMP2, COL1A2, THBS1, PLAUR, COL4A1, PLOD2

Column: CJP2-5-256-s008.xlsx-01_-_AFE_-_gene_sets-Var_7
Caption: against a randomly chosen, common test set of 55 samples (see supplementary material, Table **S3**)  Table S3. Classification results  Click here for additional data file
Genes (7): COL1A2, PLOD2, BMP7, COL4A1, TIMP2, TGFB3, PLAUR

Column: CJP2-5-256-s008.xlsx-01_-_AFE_-_gene_sets-Var_8
Caption: against a randomly chosen, common test set of 55 samples (see supplementary material, Table **S3**)  Table S3. Classification results  Click here for additional data file
Genes (6): TIMP2, PLOD2, PLAUR, IL4, BMP7, COL4A1

Column: CJP2-5-256-s008.xlsx-01_-_AFE_-_gene_sets-Var_9
Caption: against a randomly chosen, common test set of 55 samples (see supplementary material, Table **S3**)  Table S3. Classification results  Click here for additional data file
Genes (8): TIMP2, COL4A1, TGFB3, MMP2, CCL5, IL6, MMP11, PLOD2

Column: CJP2-5-256-s008.xlsx-01_-_AFE_-_gene_sets-Var_10
Caption: against a randomly chosen, common test set of 55 samples (see supplementary material, Table **S3**)  Table S3. Classification results  Click here for additional data file
Genes (6): TIMP2, TGFB3, CCL5, COL4A1, BMP7, MMP2

Column: CJP2-5-256-s008.xlsx-01_-_AFE_-_gene_sets-Var_11
Caption: against a randomly chosen, common test set of 55 samples (see supplementary material, Table **S3**)  Table S3. Classification results  Click here for additional data file
Genes (6): BMP7, MMP2, PLOD2, COL4A1, MMP14, TIMP1

Column: CJP2-5-256-s008.xlsx-01_-_AFE_-_gene_sets-Var_12
Caption: against a randomly chosen, common test set of 55 samples (see supplementary material, Table **S3**)  Table S3. Classification results  Click here for additional data file
Genes (6): BMP7, MMP2, PLOD2, TGFB1, MMP13, MMP14

Column: CJP2-5-256-s008.xlsx-03_-_NSIP_OP_UIP_-_gene_sets-Var_3
Caption: against a randomly chosen, common test set of 55 samples (see supplementary material, Table **S3**)  Table S3. Classification results  Click here for additional data file
Genes (8): CXCR4, SERPINE1, LOX, IL4, COL4A1, TIMP1, MMP13, COL1A2

Column: CJP2-5-256-s008.xlsx-03_-_NSIP_OP_UIP_-_gene_sets-Var_4
Caption: against a randomly chosen, common test set of 55 samples (see supplementary material, Table **S3**)  Table S3. Classification results  Click here for additional data file
Genes (8): COL1A2, MMP13, SERPINE1, CXCR4, TIMP1, MMP14, COL4A1, BMPR1B

Column: CJP2-5-256-s008.xlsx-03_-_NSIP_OP_UIP_-_gene_sets-Var_5
Caption: against a randomly chosen, common test set of 55 samples (see supplementary material, Table **S3**)  Table S3. Classification results  Click here for additional data file
Genes (8): COL1A2, LOX, COL4A1, TIMP1, CXCR4, THBS1, BMPR1B, MMP14

Column: CJP2-5-256-s008.xlsx-03_-_NSIP_OP_UIP_-_gene_sets-Var_6
Caption: against a randomly chosen, common test set of 55 samples (see supplementary material, Table **S3**)  Table S3. Classification results  Click here for additional data file
Genes (7): PLAUR, BMPR1B, TIMP1, MMP14, COL1A2, MMP13, COL4A1

Column: CJP2-5-256-s008.xlsx-03_-_NSIP_OP_UIP_-_gene_sets-Var_7
Caption: against a randomly chosen, common test set of 55 samples (see supplementary material, Table **S3**)  Table S3. Classification results  Click here for additional data file
Genes (6): COL4A1, BMPR1B, IL4, THBS1, COL1A2, MMP14

Column: CJP2-5-256-s008.xlsx-03_-_NSIP_OP_UIP_-_gene_sets-Var_8
Caption: against a randomly chosen, common test set of 55 samples (see supplementary material, Table **S3**)  Table S3. Classification results  Click here for additional data file
Genes (7): MMP14, MMP2, COL1A2, TIMP1, MMP11, SERPINE1, BMPR1B

Column: CJP2-5-256-s007.xlsx-Ct_values_and_samples-Unnamed_2
Caption: of COL1A2, COL3A1, MMP2 and MMP14 when compared to controls (see supplementary material, Table **S2**)  Table S2. Gene expression data  Click here for additional data file
Genes (48): TGFBR2, SMAD5, MMP2, NOG, COL4A1, IL17A, TGFB3, PLAUR, IL13, GAPDH, PLAT, BMP7, CCL5, IL6, SMAD3, BMP1, TGFB1, TGFBR1, MMP13, TIMP1, SMAD4, COL1A2, BMP2, SERPINE1, BMPR2, MMP11, CXCL8, COL3A1, TIMP2, BMP6, MMP9, POLR2A, EDN1, FOXP3, THBS1, BMPR1B, GUSB, LOX, PTK2, BMP4, MMP1, TGFB2, PLOD2, SMAD1, MMP14, CXCL12, CXCR4, IL4

Column: CJP2-5-256-s007.xlsx-Multigroup_test_of_ILD-gene; CJP2-5-256-s007.xlsx-Diff_expression_vs_controls-gene
Caption: of COL1A2, COL3A1, MMP2 and MMP14 when compared to controls (see supplementary material, Table **S2**)  Table S2. Gene expression data  Click here for additional data file
Genes (45): COL1A2, PLAUR, MMP13, IL4, LOX, BMP4, TGFBR2, PLAT, SMAD1, TIMP2, MMP11, MMP2, IL13, EDN1, BMPR2, CCL5, SERPINE1, NOG, BMP6, BMP7, IL6, CXCL8, SMAD4, MMP9, CXCL12, COL4A1, BMP1, FOXP3, PLOD2, TIMP1, TGFB1, TGFB3, TGFB2, BMP2, CXCR4, MMP14, SMAD5, MMP1, SMAD3, THBS1, IL17A, COL3A1, BMPR1B, TGFBR1, PTK2

Column: CJP2-5-256-s006.docx-0-Target_genes
Caption: Biosystems, Foster City, CA, USA; genes and abbreviations are listed in supplementary material, Table **S1**  Table S1. Low density array – target and reference genes  Click here for additional data file
Genes (46): BMP7, MMP14, IL17A, CCL5, SMAD4, COL1A2, THBS1, TGFB1, TGFBR1, FOXP3, IL13, GAPDH, POLR2A, CXCR4, COL3A1, BMP6, SERPINE1, MMP13, BMP2, BMP1, SMAD3, CXCL8, EDN1, MMP2, MMP1, TIMP2, LOX, MMP9, COL4A1, PTK2, MMP11, PLAT, TIMP1, IL6, BMP4, IL4, TGFB3, GUSB, PLOD2, TGFBR2, PLAUR, TGFB2, SMAD5, BMPR2, SMAD1, NOG
